Paper: PMC3822729
Source: Rummagene, which extracts columns of genes from supplementary tables. Genes are given as human symbols even where the study used another organism, and not in the table's order.

Column: jcmm0014-2790.nxml--Unnamed_0
Caption: (using an Opticon 2 DNA Engine Real-Time thermocycler -MJ Research, USA) using specific primers (**Table 1**)  Real-time PCR primers employed28S rRNAGAPDHLDLRLRP1CD36RAGEMCP-1NOX1NOX4p67phoxp22phox
Genes (8): CCL2, CD33, CD36, GAPDH, LDLR, LRP1, NOX1, NOX4
